Paper: PMC5354807
Gene lists read by software from the paper's tables and supplementary files (Rummagene). Names were converted to human gene symbols, whatever the organism studied; row order is not kept.

Column: oncotarget-08-3969.nxml--Gene
Genes (6): VAMP7, MAOB, GPR50, NLGN4Y, MED12, MAOA
